Source: Rummagene, which extracts columns of genes from supplementary tables. Genes are given as human symbols even where the study used another organism, and not in the table's order.

Genes (13): FAU HTR1E RPS18 RPS19 RPS20 RPS21 RPS23 RPS24 RPS25 RPS26 RPS27 RPS28 RPS29
Column: ANGE-134-0-s001.pdf-0-S17

Paper: PMC10946891
